Source: Rummagene, which extracts columns of genes from supplementary tables. Genes are given as human symbols even where the study used another organism, and not in the table's order.

Genes (10): CCL2, HAMP, IL1R2, JUNB, OSMR, S100A9, SOCS3, STAT3, TIMP1, ZFP36
Column: fgene-13-929293.nxml--Gene_names
Caption: synthesized by Sangon Biotech Co., Ltd. (Shanghai, China). The primer sequences are shown in **Table 1**  Primers of top ten hub genesForward primer(A) MouseSTAT3SOCS3CCL2IL1R2TIMP1JUNBS100A9OSMRZFP36HAMPActin(B) Human

Paper: PMC9358039
